Paper: PMC8799361
Source: Rummagene, which extracts columns of genes from supplementary tables. Genes are given as human symbols even where the study used another organism, and not in the table's order.

Column: 5831247.f1.docx-0-Table_S1_Primers_used_for_this_study
Caption: Supplementary Table S1: primers used in the qRT-PCR for this study. Supplementary Table S2: 139 redox genes with median FPKM > 1. Supplementary Table S3: 31 differentially expressed redox genes. Supplementary Table S4: the list of vital genes for metabolism regulation. Supplementary Table S5: GSVA analysis in terms of metabolism-associated signatures. Supplementary Table S6: differential expression analysis and survival analysis of cluster-specific genes. Table S7: correlation between our clusters (C1, C2, and C3) and previously TCGA mRNA and miRNA clusters  Click here for additional data file
Genes (7): ALDH1A3, GLRX5, GSTM3, ALDH6A1, SHMT1, GAPDH, ALDH1L1

Column: 5831247.f1.docx-1-Table_S2_139_redox_genes_with_median_FPKM_1
Genes (139): G6PD, GLRX2, TXNDC15, PGD, SESN2, HMOX1, PCYOX1, TXNDC11, CD44, IDH3A, GSTA1, GGT1, SESN3, SHMT1, ALDH2, ALDH9A1, MTHFS, ALDH18A1, MTHFD1L, TP53, ALDH1L1, TXNL4A, TXNRD2, GLRX, TXNRD3, FASN, GSTM2, MTR, DHFR, GAPDH, PGM1, ALDH3A2, PFKL, GLUD1, GPX1, GSR, GLDC, ACSS2, GART, SOD1, TXN2, GPX7, ALDH4A1, ME1, TXNRD1, ALDH1A3, GGT7, IDH1, ALDH3B1, PRDX2, PKLR, TXNDC12, GSTM1, TXNL4B, PRDX6, GSTM3, SHMT2, MTHFR, H6PD, RRM1, GLRX3, ALDOB, NOX4, FOXO4, PGLS, ATIC, TXNDC9, ALDH8A1, GSTO1, FOXO1, PRPS2, ACSS1, NFE2L2, TXNDC17, GGH, ALDH5A1, MDH1, TXNDC16, GCLM, ALDH1B1, PRDX4, PARK7, HIF1A, TXN, PFKM, GSS, GSTK1, CYBB, ALDOC, CAT, IDH2, GPX3, NNT, MTHFD1, TKT, TXNL1, GSTM4, ALDH6A1, SQSTM1, ALDH7A1, MDH2, GGT5, GLS, PKM, PRDX5, ALDH1A1, GSTA4, FPGS, GPX4, AMT, IDH3B, GLRX5, PRDX3, SESN1, ME3, GLUD2, GGCT, OPLAH, GPI, PGM2, FOXO3, MTHFD2, FBP1, PRPS1, GCLC, IDH3G, TXNDC5, SOD2, GPX8, PRDX1, PFKP, ALDOA, ALDH16A1, TALDO1, GSTA2, ME2, RPE, NQO1, SOD3

Column: 5831247.f1.docx-2-TableS3_31_differentially_expressed_redox_genes
Genes (31): ALDOB, ALDH1L1, ALDH5A1, HMOX1, AMT, GLRX5, CAT, ALDH1B1, ALDOC, PRDX4, GGH, ALDOA, IDH2, HIF1A, GLDC, GPX3, SOD3, ALDH4A1, FBP1, SHMT1, SOD2, CYBB, NOX4, ALDH1A3, GSTM3, ALDH6A1, CD44, PFKP, NNT, GAPDH, SHMT2

Column: 5831247.f1.docx-3-Table_S4_vital_genes_for_metabolism_regulation_from_Massari_et_al_and_Tong_et_al
Genes (15): EPAS1, FBP1, MTOR, ACACA, VHL, BAP1, PBRM1, TP53, SETD2, G6PD, MYC, FH, HIF1A, ACLY, KRAS

Column: 5831247.f1.docx-5-Table_S6_Differential_expression_analysis_and_survival_analysis_of_cluster-specific_genes
Genes (55): SAA1, TPSG1, S100G, IL1R2, TMEM255A, PVALB, FABP1, C2, CALCA, NR0B2, NUPR2, TUBA3D, F2, CPA4, PPP1R14D, TRIM63, FDCSP, SAA2-SAA4, LBP, NTN1, SAA2, CLCNKA, HHATL, AQP6, PKP3, CYP17A1, PCP4, CRP, CLDN8, GALNT17, PPP1R1A, GC, ANGPTL8, APCS, SRPX2, SLN, RHCG, ATP6V1G3, HP, TUBA3E, MUC20, MCCD1, CASP14, REG3G, PI3, C3, TFCP2L1, ATP6V1C2, ADH1C, SLC18A3, NMRK2, TNNT3, FXYD4, KIT, BMPR1B
